Paper: PMC9641781
Gene lists read by software from the paper's tables and supplementary files (Rummagene). Names were converted to human gene symbols, whatever the organism studied; row order is not kept.

Column: 13195_2022_1101_MOESM1_ESM.xlsx-SupplementaryTable1-Unnamed_3
Caption: the ALFA study, 20 SNPs independently associated with mean TL (p-val < 5 × **1**)  Additional file 1: Supplementary Table 1. Characteristics of Single Nucleotide Polymorphisms (SNPs) associated with longer telomere length. The effect allele refers to the allele that is associated with longer telomere length. Chromosomal position of the SNPs (genome assembly GRCh37 (hg19)) according to the public archive for genetic variation within and across different species developed and hosted by the National Center for Biotechnology Information (NCBI) in collaboration with the National Human Genome Research Institute (NHGRI) (dbSNP)
Genes (15): ATM CARMIL1 DCAF4 MOB1B MPHOSPH6 NAF1 PARP1 POT1 PRRC2A RFWD3 RTEL1 SENP7 TERF2 TERT ZNF208
